Paper: PMC4334910
Source: Rummagene, which extracts columns of genes from supplementary tables. Genes are given as human symbols even where the study used another organism, and not in the table's order.

Column: pone.0117734.s001.xlsx-Female_Bout-BEAR_ID
Caption: Grizzly bear activity data (Part 1) for each bear, season and five minute interval excluding capture influenced times and when bears were < 500m from human settlement.(XLSX)  Click here for additional data file
Genes (7): F8, ATP5PF, F10, F2, F7, F9, F3
